Source: Rummagene, which extracts columns of genes from supplementary tables. Genes are given as human symbols even where the study used another organism, and not in the table's order.

Genes (10): AKR1C2, AKR1C4, AMH, AMHR2, AR, ATM, ATRX, BMP15, CBX2, GPRASP3
Column: js.2019-00028.nxml--Genes
Caption: the NGS technology Illumina®, as previously described [26]. All 84 genes are described in **Table 1**  List of the 84 Genes Included in the NGS PanelRSPO1SOHLH2SOX3SOX9SRD5A1SRD5A2SRYSTAG3STARTSPYL1

Genes (10): CYP11A1, CYP17A1, CYP21A2, DHH, DIAPH2, DMC1, DMRT1, DMRT2, EIF2S2, EMX2
Column: js.2019-00028.nxml--Unnamed_1
Caption: the NGS technology Illumina®, as previously described [26]. All 84 genes are described in **Table 1**  List of the 84 Genes Included in the NGS PanelRSPO1SOHLH2SOX3SOX9SRD5A1SRD5A2SRYSTAG3STARTSPYL1

Genes (10): ESR1, ESR2, FIGLA, FMR1, FOXA1, FOXA3, FOXC1, FOXL2, FSHB, FSHR
Column: js.2019-00028.nxml--Unnamed_2
Caption: the NGS technology Illumina®, as previously described [26]. All 84 genes are described in **Table 1**  List of the 84 Genes Included in the NGS PanelRSPO1SOHLH2SOX3SOX9SRD5A1SRD5A2SRYSTAG3STARTSPYL1

Genes (10): GALT, GATA4, GDF9, GJA4, GPR3, HFM1, HSD17B3, HSD3B2, INHA, INHBB
Column: js.2019-00028.nxml--Unnamed_3
Caption: the NGS technology Illumina®, as previously described [26]. All 84 genes are described in **Table 1**  List of the 84 Genes Included in the NGS PanelRSPO1SOHLH2SOX3SOX9SRD5A1SRD5A2SRYSTAG3STARTSPYL1

Genes (10): LATS1, LHB, LHCGR, LHX8, LHX9, MAMLD1, MAP3K1, MCM8, MCM9, MID1
Column: js.2019-00028.nxml--Unnamed_4
Caption: the NGS technology Illumina®, as previously described [26]. All 84 genes are described in **Table 1**  List of the 84 Genes Included in the NGS PanelRSPO1SOHLH2SOX3SOX9SRD5A1SRD5A2SRYSTAG3STARTSPYL1

Genes (10): MSH5, NBN, NCOA1, NCOA2, NCOA3, NCOR1, NCOR2, NOBOX, NR0B1, NR3C1
Column: js.2019-00028.nxml--Unnamed_5
Caption: the NGS technology Illumina®, as previously described [26]. All 84 genes are described in **Table 1**  List of the 84 Genes Included in the NGS PanelRSPO1SOHLH2SOX3SOX9SRD5A1SRD5A2SRYSTAG3STARTSPYL1

Genes (10): NR3C2, NR5A1, PAX6, PGR, PGRMC1, PITX2, POF1B, POR, RICTOR, RPTOR
Column: js.2019-00028.nxml--Unnamed_6
Caption: the NGS technology Illumina®, as previously described [26]. All 84 genes are described in **Table 1**  List of the 84 Genes Included in the NGS PanelRSPO1SOHLH2SOX3SOX9SRD5A1SRD5A2SRYSTAG3STARTSPYL1

Genes (10): RSPO1, SOHLH2, SOX3, SOX9, SRD5A1, SRD5A2, SRY, STAG3, STAR, TSPYL1
Column: js.2019-00028.nxml--Unnamed_7
Caption: the NGS technology Illumina®, as previously described [26]. All 84 genes are described in **Table 1**  List of the 84 Genes Included in the NGS PanelRSPO1SOHLH2SOX3SOX9SRD5A1SRD5A2SRYSTAG3STARTSPYL1

Paper: PMC6467410
